Gene lists read by software from the paper's tables and supplementary files (Rummagene). Names were converted to human gene symbols, whatever the organism studied; row order is not kept.

Genes (844): ARF4 REG1A PSMC2 ITIH4 PCBP1 VPS29 GLOD4 PIGR NCAM1 APOD TTC38 ENO3 TFPI FABP3 LTF TMSB4X NAPSA EIF6 RAB5C PFKL PLD4 APOC1 SBSN ARF3 ACAT2 PYGL DDX39B TNC GK MAN1A1 VWF PSMA3 CTSD CD163 SLC3A2 MERTK PSMA5 HPRT1 F13A1 POSTN FSTL1 S100A9 GLRX3 S100A1 RNPEP LIFR MST1 PARK7 PCMT1 RAN DNPEP YWHAE ERAP1 CLU MSN NAMPT ASL RHOC DSG2 MYH9 ACYP2 CELA3B PSMD2 NAPRT TUBB4B APOB BID PGD GPX3 NME2 SH3BGRL COMT PSMB2 PSMB6 PSMB9 HMOX1 BPIFA2 TUBA4A PI16 DSP YWHAQ GLO1 SERPINA3 BCHE AK1 CIT SERPING1 OTC TCN2 ANP32E PSMB7 CAPZA2 GSN EIF4G1 PLTP CAND1 ADH1C DPP4 JCHAIN TCP1 HSPH1 SERPINA7 AHSG ACADL G6PD INTS1 DPP3 ANXA3 ARHGDIA LTA4H HSPE1 CTSV CMPK1 CAPZA1 PCK1 C4B F3 OLFM1 TALDO1 UMOD CYCS VCL FASN A2M RANBP1 EFEMP1 SFTPB PYCARD IPO5 COPS4 AKR1D1 PSMD11 LDHB EGFR PDXK QSOX1 SPP2 CD93 COTL1 ALOX15 COPS3 RPL29 ITGA4 WDR1 PSMB1 WARS1 KCTD12 C5 AZGP1 VNN1 KLK1 TRIM72 DDT PSMA1 PSMD13 VASN DPEP2 AARS1 LDHA HAGH RNH1 PRDX6 SCGB1A1 SPARCL1 CAP1 NEDD8 RAC2 PTPN6 SORD PTMS CDH2 CAPN2 YWHAZ PPIC DHRS11 NSF PSME1 RIDA ACE ST13 HGD CFB C8B ALDH9A1 KATNAL2 PDCD6 JUP MASP2 CPA1 GGH CNDP2 NIT2 GSTT1 H3C10 GPD1 ICAM1 GRHPR BTD SAR1B RPL9 SERPINA6 PSMA4 AMY2B PDCD6IP APOC3 PLG ALDH2 GP1BA INMT MDH1 C2 PCNA USP14 C9 AHSA1 FETUB FABP1 ABHD14B PLS3 HRG SERPINB1 PHGDH KLKB1 CHGA NAP1L1 CTRB2 COPB2 VCP LYZ ALDOA MRI1 ABRACL GNPTG STARD10 HSP90AB1 CCT7 PLIN1 SRGN DBI DDB1 SAA2-SAA4 DHDH GCLC GSTO1 PRSS2 LGMN CYRIB POMP EEF1B2 PON1 TUBA1A GSDMD ACO1 ADGRF5 ACTN4 PDLIM1 IMPA1 ACAA2 ACTR3 NDRG2 SELENBP1 IGFALS FGL1 RAB11B H6PD CORO1C SERPINF1 COPS8 CTSZ H2AC1 S100A4 CLEC3B BLMH MPO GSTA4 VPS35 STIP1 TUBA1B PDIA3 ALDH1A1 MIF CDH13 SERPINB6 APOH TPM4 NACA PSMB10 STAT1 PGLYRP2 HNRNPD CCT2 NHERF1 GBP2 PTPRG DARS1 HSPB6 PFKM PPIA ARPC2 HNRNPA2B1 PHPT1 TTR PROC EHD4 ADSL GATD3 EHD1 MYO5A HSPB1 ETFA ARPC3 HAAO DKK3 HINT1 RPSA ALDOB YBX1 LGALS3 TXN RAD23B SELENOP TSN TNNC1 PKM CFD SAMHD1 SERPIND1 RPL11 RAB6A NQO2 EPHX2 CP GSTP1 S100A10 CREB3L3 ANXA1 EIF4A1 PSAP LUM CRYAB PLXDC2 HSP90AA1 UBE2V2 USP5 YWHAG EIF4A2 CES3 H2BC10 TUBB FAP CBR1 NME1 ACLY PURA FTL VIM HNRNPH1 EEF1G GSTZ1 ETFB BHMT TNNC2 AKR1C4 OPLAH ITGAM GDI2 NPEPPS TAGLN2 ESD SELL MYL6 IDH3A BAX SERPINA10 GPLD1 LRP1 EEF1D F13B PSMD6 APOA2 CPN1 PTPA RGN S100A6 ANXA6 AKR1B1 TGM2 LAMP2 AK2 DCPS LAP3 SH3BGRL3 ACADM HNRNPL ENO1 PRDX1 CALR SERPINA1 ECI1 RPLP2 UBE2L3 FBP1 FCN1 OTUB1 NAXE LYVE1 ENPP2 TPD52 FDPS ANXA5 SRI UBA1 ITIH2 PLOD1 DPYSL2 HSPA1B RAB7A C1R RPL18 PLOD3 CIRSR GBP6 CELA1 C3 CGREF1 CTSS RGS13 THBS4 DUSP3 PGK1 TKT LRRN4 PSMB4 GANAB C1QB AKR1A1 PFAS LZIC CSAD ADGRE5 PSME2 FTCD CTSC CCT8 MET QPRT EPB41 FLT4 UROC1 CS P4HB LCN2 ITIH1 KPNB1 PEPD PTGDS DNAH2 C1S IL2RG ADIPOQ ANXA7 PDIA4 APOE OGN AP1B1 CPQ PPA1 HLA-A AMBP RPIA ARPC4 FN1 PNPO ALB PRKCSH ADSS1 IFNAR2 EEF2 ANXA2 NUCB1 IL1RAP GPX1 ALDH7A1 TPT1 CTSB UCHL3 YWHAB ST6GALNAC1 CLIC4 GPT MYH8 ANPEP EHD2 ECM1 GAPDH SERPINF2 SEC14L2 CFP RAB1A MINPP1 CTBS CTSA BPGM CLTC ACP1 GPHN RAB1B PPP2CA PKLR SET MDH2 HK3 GP5 LAMC1 APOC2 FHL1 HP MAT1A GDA ISG15 ATIC NPM1 PDIA6 GSTM1 CSTB CORO1A PLIN3 LCAT QDPR IL1R2 H4C15 HGFAC HNRNPAB FKBP4 NAP1L4 TOP2B SRM RPLP0 ACTC1 THBS1 PFN2 FTH1 PROZ PYGB CD44 TSKU ACSS2 MBL2 APOA4 PSMB8 HSPA5 HSPA9 DDAH2 APOC4 GCLM TPI1 PEBP1 PSMD5 PSMD8 LGALS3BP SCN2A COL1A2 ACO2 EIF5A STAT3 APOBEC2 PSMC4 PSMB5 CARHSP1 ATOX1 HSP90B1 GSTM5 PURB MMP8 SPR F12 CA2 F2 TLN1 RPE MAN2B2 CSF1R CYB5A CAST CELA2A CRYZ TFRC LIPE TREML1 HARS1 ACYP1 CFL2 CRYL1 CA1 ALDH8A1 CAMP PGAM2 CAT IDE LGALS1 AFM PSMC5 CD5L PGM1 B2M RPS5 RAP1B CES1 ADH5 AACS AHCY MFAP4 CPB2 PGP FLNA CTH MNMIP1 PCBD1 UBE2L6 FBLN5 TKFC LIPC FGG CKM BLVRA VCAM1 HDHD2 PTBP1 CCT5 PROS1 ITPA ATP5F1B PTX3 VWA5A XDH SAA1 ACTN1 PRKACA DCN GMFB SPINK1 SNX2 IDH1 SUMO2 AGT UGP2 FBLN1 F10 FGB SOD3 CCT3 VTN C1QA PSMA7 ARG1 GOT2 UBE2N ITM2B PPP3R1 PDCD5 EFHD2 GYG1 PSMF1 OXSR1 C4BPA PLA2G7 TXNRD1 FH CFI ARHGDIB GOT1 PSMA6 PSMC1 ENTPD5 ASRGL1 CST3 F7 SCRN3 GHR ADK IQGAP1 ISOC1 AMY2A BLVRB ASS1 RAD23A CKMT2 CKB RPS7 FKBP1A PGAM1 ALDH1A2 FERMT3 MAN2A1 PRDX2 COPA ACSL1 DSPP PNLIP GARS1 HABP2 APOA1 GIMAP4 SNCA CAPN1 RAB2A FABP5 NUCLEOLIN PPP1CC ME1 ITGB1 HSPA4 RBP4 CDC42 BCAM ADPRHL1 ITIH3 HMBS GSTA3 PVALB CLIC1 RPS8 NSFL1C GNMT ALDH1L1 CDH1 GNB2 CALU PGLS RPS3 SOD2 CFH F9 GRN S100A8 CPS1 RSU1 EZR HPD EEF1A1 PROCR EEF1A2 DPYS DSTN SKP1 PPP1R21 PTGES3 GSR HPX ANGPT2 YWHAH ANXA4 KNG1 IL18BP MYH14 DYNC1H1 TGFBI MYBPC2 UFM1 IMPDH2 CA3 F5 CSRP3 CFL1 PAFAH1B1 OSBP TPM3 PSMC6 LBP PRDX4 C8A RACK1 SOD1 APOA5 COL1A1 CPN2 LCP1 APEH ANK1 NARS1 FGA LYPLA1 GPI ANP32A KRT76 CRP CDH5 PNP SERPINE1 MAP2K1 NT5C3A FABP4 ARHGEF7 GC PSMA2 MAN2B1 CLEC11A NID1 MYL3 AKR7A2 C1QC TTN MTPN GM2A ACTG1 PREP BOLA2 ALAD TXNL1 APRT DLD GLUL SRSF1 APOM HYOU1 PSMD3 ANP32B RPL23 MYL1 PYGM CAPG FAH MAT2A HNRNPK F11 APCS HSPA8 PSMB3 PRDX5 C8G RAB14 PGM2 LPL SPP1 MTHFD1 CD14 GBE1 GPD1L PPP1R7 PECAM1 GSS APOF PPP2R1A MB
Column: mmc2.xlsx-a_Network_annotation-Unnamed_1

Genes (117): CD14 IL1RAP VWF SERPINE1 KNG1 F13B CFH FTL FCN1 TFPI PLG MASP1 LYZ LBP CRP C1R C1QA RBP4 ANGPT2 F10 MERTK F13A1 ARG1 ASL FN1 SELL CD93 C8G LCN2 ACE KLKB1 FGB SERPING1 CFD FBP1 C4B IL18BP C8A APOM CTSC PROZ C5 PROCR FGA ORM2 SERPINB1 ORM1 IL2RG C3 C1QB S100A9 AGT PROS1 S100A8 VTN PIGR SERPINA1 SAA2 IGFALS CPB2 ALDH1L1 C9 MAT1A CTSD PRG4 GP5 CLU CFI CFP MIF IL1R2 FTH1 MBL2 SERPINA6 C2 C8B KLK1 CTSZ LTF SERPINC1 APOA1 ASS1 F9 VCAM1 HPX ICAM1 HPD CTSB APCS GRN HP F11 CTSS F5 FGG A2M ADIPOQ SERPINA10 C1QC BHMT F7 MASP2 FAH SERPINF2 ALDOB C4BPA CAMP F2 F12 SERPIND1 PROC CFB MPO PLA2G7 CP GSN SAA1
Column: mmc2.xlsx-b_Protein_expression_ratios-Supplementary_Table_1b_Protein_expression_ratios

Genes (116): C1R GSN FGB MERTK CTSD PLG F11 CFI C5 SERPINC1 KLK1 FTL MBL2 SERPINA6 SERPINA1 FCN1 C8A FGL1 IL2RG C1QA HPX ALDH1L1 PLA2G7 CRP F10 SERPINE1 MPO SAA1 LBP CD93 LYZ FAH CTSZ SERPING1 C8G ANGPT2 CPB2 IL1RAP SERPINF2 SELL F13B APOM ORM2 IL1R2 ORM1 CFH S100A8 SERPINA10 MAT1A A2M SERPIND1 IL18BP ICAM1 PRG4 AGT HPD RBP4 SORD KNG1 F7 CP C8B FGA F9 APCS TFPI ACE C3 PROZ CTSC C1QB C1S ADIPOQ CD14 LCN2 VCAM1 C4B MASP2 S100A9 C9 BHMT CFD GRN MIF F2 CFB LTF C2 SAA2 KLKB1 F12 VTN ALDOB ASS1 CAMP MASP1 CTSB FTH1 HP ARG1 CFP PROC C1QC FBP1 APOA1 GP5 VWF PROS1 PIGR F13A1 ASL SERPINB1 FN1 FGG F5 CLU
Column: mmc2.xlsx-c_Temporal_analysis-Unnamed_3

Paper: PMC8965145
